Source: Rummagene, which extracts columns of genes from supplementary tables. Genes are given as human symbols even where the study used another organism, and not in the table's order.

Genes (8): C12orf57, C2, C3, C4A, C5, C6, C7, C9
Column: 44446_2025_Article_47.nxml-Table_1-Compounds_Number; 44446_2025_Article_47.nxml-Table_5-Compound; 44446_2025_Article_47.nxml-Table_6-No

Paper: PMC12644357
